Paper: PMC10128027
Gene lists read by software from the paper's tables and supplementary files (Rummagene). Names were converted to human gene symbols, whatever the organism studied; row order is not kept.

Column: mbio.00418-23-s0006.docx-0-Genea
Genes (11): ESR1, ESR2, IL10, IL12A, IL12B, IL13, IL18, IL2, IL4, IL6, PIBF1
